Paper: PMC11380309
Gene lists read by software from the paper's tables and supplementary files (Rummagene). Names were converted to human gene symbols, whatever the organism studied; row order is not kept.

Column: jnd-11-jnd230021.nxml-Table_1-Loci_of_genetic_mutation
Genes (10): ACTA1, DNM2, KBTBD13, MTM1, MYPN, NEB, RYR1, SELENON, TPM2, TPM3

Column: jnd-11-jnd230021.nxml-Table_2-Unnamed_15
Genes (5): DNM2, MTM1, NEB, RYR1, TPM3

Column: jnd-11-jnd230021.nxml-Table_3-Gene
Genes (11): ACTA1, DNM2, KBTBD13, MTM1, MYH2, MYPN, NEB, RYR1, SELENON, TPM2, TPM3
